Paper: PMC4410018
Source: Rummagene, which extracts columns of genes from supplementary tables. Genes are given as human symbols even where the study used another organism, and not in the table's order.

Column: nihms613258.nxml--Mount_Sinai_Cohort
Caption: three cortical regions in the ‘discovery’ cohort. The top-ranked cross-cortex DMPs are shown in **Table 2**  The ten top-ranked cross-cortex Braak-associated DMPsShown for each DMP are chromosomal location (hg19), up/downstream genes, Fisher’s P-value, Brown’s P-value, and cross-cortex estimate (Δ) of methylation difference between individuals with the lowest (score 0) and highest (score VI) Braak stage. Also shown are differences (Δ) between Braak 0 and Braak IV and corresponding P values from our individual cortex models in the London discovery cohort (see Online Methods) and the STG and PFC in the Mount Sinai replication cohort for CpG sites showing a nominally significant difference in the same direction. The 100 top-ranked cross-cortex Braak-associated DMPs are given in Supplementary Table S9CERGenes withTSS within 1KbdownstreamANK1ABRAANAT-TM9SF2SPG7C10orf54
Genes (8): SLC15A4 CFP PCBD1 SIRT6 ZNF512 MLST8 MEST TMX4

Column: nihms613258.nxml--Unnamed_3
Genes (7): CLYBL C10orf105 NKX6-3 CFP TIMM22 RHBDF2 RPL13

Column: nihms613258.nxml--Unnamed_4
Genes (6): TM9SF2 ABR AANAT VSIR SPG7 ANK1
